Gene lists read by software from the paper's tables and supplementary files (Rummagene). Names were converted to human gene symbols, whatever the organism studied; row order is not kept.

Genes (17): STING1 TREX1 CCL5 NLRC3 MRE11 CGAS IRF3 DTX4 CXCL10 TRIM21 DDX41 RELA TBK1 XRCC6 STAT1 IFI16 NFKB1
Column: DataSheet1.xlsx-Table_S2-Table_S2_List_of_the_STING_signaling-related_genes

Paper: PMC12122296
